Paper: PMC7784491
Source: Rummagene, which extracts columns of genes from supplementary tables. Genes are given as human symbols even where the study used another organism, and not in the table's order.

Column: supp_mcs.a005710_Supplemental_Table_1.xlsx-SNV-gene
Caption: Supplemental Material
Genes (14): MAGEC1, NOL8, LRP3, MUC17, TCHH, ZNF626, HAGHL, PTPRG, COBL, MAP2K1, NOX4, MUC5B, ZNF696, FLG2
